Paper: PMC9618568 (part 15 of 47)
Source: Rummagene, which extracts columns of genes from supplementary tables. Genes are given as human symbols even where the study used another organism, and not in the table's order.

Column: 41467_2022_34255_MOESM12_ESM.xlsx-CNT_PC-Unnamed_0
Caption: (Fig. 2b–d). The final snATAC-seq library contained a total of 128,008 peak regions among 50,**9**  Supplementary Data 9
Genes (1392): PLA2G4E, SREBF2, STS, CACNA1C, COX19, ARRB1, SLC2A9, DCDC2, SGK2, IER2, SRGAP1, RECQL5, PTPRS, SARDH, TRAP1, GRIN2A, AKAP6, ABCA4, NECAB3, RTN1, SMOX, NR1D1, ZBTB24, EPB41L1, TCEANC2, CLIC5, ZNF704, PCNX2, MAL, GRIN2D, C15orf62, CPEB2, SAMD12, C10orf90, KLHL29, TRDN, GFRA2, XIRP2, MED12L, TRAK1, INSIG1, BCL2L1, CALN1, PRKAR2B, APBA2, LLGL2, RAP1GAP, SLC3A1, KCNJ15, NUAK2, PRUNE2, DNAH3, LRRTM4, SV2C, ADORA1, KCNQ3, C16orf95, DNAH10, LRP1B, COL18A1, PWWP2B, SDC4, WNK4, PGS1, FBXL22, MEIS2, SDK1, CCT3, CIC, PDE11A, ESPNL, SRCIN1, BCAR3, ZNF423, MEF2D, GRID2, RUNX1, PPP2R2C, SLC4A10, PDZD2, SPAG16, CSMD3, JUN, TSPAN11, RPTOR, SCARA3, LOXL2, SNTG2, IGF2BP3, CACNG2, BTBD16, METTL8, DNAH14, AQP5, WNT3A, CFTR, B3GALT5, CFAP47, CDH20, CRMP1, SGCZ, SLC8A1, TRIB1, KIF1A, HBG2, TGFB2, TECR, LIMCH1, CCBE1, CDH23, EXOC6B, SVIL, DACH1, JUND, C12orf75, EHD2, KCNC3, AOAH, ANO4, SLC1A2, CATSPERB, ANTXR2, CIB4, BMPER, DNAH6, MPC2, NCOR2, TCERG1L, DNM2, SEC14L1, EPHA5, DMD, NALF1, TRPC6, PPP2R2B, HLF, CACNA2D3, ELMO1, PDE4D, ADGRD1, KRT80, TCF4, WIPF1, ABCC4, PARM1, BDH1, CXXC5, DHRS3, PLAC1, SYNJ2, BRF1, KCND2, SLC9A9, FAM171A1, METTL9, NOD2, CASK, RYR2, TOX3, SPTBN2, SLC25A30, SERPINA3, CCDC33, TMC7, PLXNA2, ANXA8L1, SH3RF3, KNDC1, RRAGD, CELF2, NMNAT2, PGPEP1, TMC5, AFF3, TAFA1, SLC29A2, GALNT17, LINGO1, ESRRA, ALDH3B1, NCAM1, DUSP1, TMEM52B, AMPD3, NKAIN2, GFOD1, RIN3, HSPB7, TEX11, SH3PXD2A, FBLN2, PTH1R, SLC39A11, SLC16A10, FMNL2, HS3ST4, CEP112, PAK3, TSC22D1, HS6ST2, PTMA, C1orf21, TENM3, GRIA1, FOXN1, DCPS, COL21A1, C3, VCAN, PCSK5, TBC1D4, SORCS3, GALNT2, CTNNA2, EPHB1, CTNNA3, RAPGEF3, GSG1L, NRG3, ENTREP2, COL4A1, ID2, ASAP1, CYP19A1, BIK, ADAMTS16, MARCHF4, TWIST2, IQCK, RORC, BOC, ASPNAT, TYK2, SOX12, CHST8, PTGER3, SYNPO2, SIK3, RALBP1, CAMK1D, BAG3, PLEKHA7, EXD3, CLMN, SLC12A8, CNTNAP5, SEZ6L, CARD11, MCRIP2, GNA14, NEDD4L, GSK3A, SLC28A3, PTPRO, MYT1, OR9Q1, TDRD9, HECW1, TNIK, ALOX5, FRMD4A, RDH10, ARHGAP26, NAPA, KCNB1, USP3, COLEC12, AKAP13, SYN3, ATP1A1, ZNF503, UBA5, ANK2, TGM2, ADGRB2, AUTS2, NRG1, LMNA, WSB1, IFITM10, MMP24, FAM222A, PNP, ANTXR1, SLC15A1, FLRT1, GPM6B, LHX1, KCNH1, NELL2, NTRK2, SLC20A1, IRAG1, PAQR5, PRR35, GFRA1, FAM20A, FGD4, NFYC, NRXN3, HS3ST5, NBEAL2, PTPRN2, SPIRE1, SQSTM1, TG, SLC24A4, MLF2, ATP6V1A, FYB1, RBM47, DBP, TCHP, VAV2, PACRG, GPRIN3, CASZ1, TAFA5, ACACB, SQLE, ERLN, PLEKHM3, ANO1, LTBP1, CEP128, GPR146, USH2A, ABTB3, ARHGAP23, TNFAIP8, BMF, NRCAM, FGF14, SLC24A2, IGFBP7, TBC1D2B, MACROD2, TMPRSS2, NRXN1, TFCP2L1, JARID2, NEK6, ADAMTS2, LMO1, NT5E, FOS, TENM2, NR0B2, PPP1R14C, ENTPD1, DPP10, IGSF21, INPP5D, TSHZ2, GPAT3, SSUH2, CELF4, TNS2, ADAMTSL3, RPS6KA2, RFX4, DCC, FGF9, SNAP25, RBFOX3, CBFA2T3, C14orf132, NFIX, NFASC, NRP2, NKAIN4, GRIK1, NCAM2, MSC, NTM, NSG2, SLC43A1, MTHFD1L, PROM1, ELL, PLXNA4, SLC7A1, TMEM51, MMP26, CTSD, FRMD5, CHCHD6, DGKI, CHL1, RIMS1, SH3PXD2B, PARVB, ASAP2, PREX2, ANO10, RFX1, NNMT, HRH1, OPCML, HBE1, GRK5, NIBAN1, ZBTB4, SH3BP4, LAMC2, FUZ, AFF2, MYL3, CAV2, USP2, FMN2, PTPRH, SCARA5, SPATA16, JPH2, SLC45A4, MAN1A1, GRIK4, SKI, TSPEAR, ARHGAP22, PLA2G4F, SDK2, TENM4, NUDT4, FGD6, NR4A1, CCDC171, HOXB6, COL26A1, GAS1, LAPTM5, GRM7, TMEM132D, FSTL5, FNIP2, YWHAE, DLG4, PDE1C, DRAM1, TNS1, WNT7B, DAAM2, PARD6B, AHNAK2, NLGN1, ALDH4A1, SLC38A1, GNA13, HECW2, ZNF98, TNFRSF8, TUBB3, GABRR2, PLEKHG1, GNG2, SLC27A6, RHEX, CLDN11, CAMTA1, GPA33, SREBF1, CLMP, RNF212B, CFAP46, PITPNC1, FHL2, HOXD3, AKT1S1, THSD7A, MACROD1, GRIA4, BCL7A, RANBP17, TENM1, ANK1, XYLT1, GALNTL6, ANKRD33B, THSD7B, MAFK, NPAS3, CACNA1D, ACSL1, VSTM4, SNRK, PDP2, KSR2, KCNQ5, TIAM1, SPON1, CHODL, ULK4, MYO7B, HOOK2, ACVR1B, GLI2, SLC35D4, SPMIP3, PIK3R5, PDK2, PAK6, PCDHA1, LAMA2, TMEM266, RIMS2, AIF1L, KIF26B, KCNE4, TJP3, HK2, MYRIP, ROR1, H2AC6, ADGRL3, RP1, CALB1, KCNJ6, BMPR1B, AMZ1, LGR6, CTBP2, SH3RF2, GDA, TP53INP2, ZNF536, ITPK1, KCND3, PNKP, COL16A1, EMX1, GRIN2B, KCNK9, WDFY4, BCL11B, ARID1B, RAB15, CSMD1, RUBCNL, ABHD17C, PEX14, LHFPL2, ATP8B4, ADGRG6, TMEM163, ADARB2, ATP6V1B1, PCDHA2, EEIG1, COL13A1, IL4R, IL1RAPL2, STRA6, PGM5, DCHS2, FXYD6-FXYD2, KLF10, POU2F2, MISP3, DNAH9, MYO18B, SLC25A25, SP4, CYSTM1, VWA3B, POU6F2, RGS22, ZNF775, MYT1L, ZNF331, TTN, SLCO5A1, CREB5, PKD1L1, RASSF10, FLOT1, PALD1, CPNE5, HSPB8, MTSS1, PPM1L, THRA, MYO5B, IDI1, CROCC2, LRRK1, GRM4, NKD1, ARHGAP44, LAD1, TMTC1, MTUS2, JUNB, NPR3, LAMC3, TLE3, CD44, CDH16, SOCS2, PSMG4, FAT3, HSD11B2, DLC1, ESRP2, RAB3C, MLPH, IMPA2, SORCS2, PRIMA1, FNDC11, MBOAT7, MRPS22, B4GALNT3, KIRREL3, PKP1, SCUBE1, HSPA1B, CYRIA, PHACTR1, HDAC9, DRC11, DLGAP2, TMEM181, ARHGEF10L, KLF6, IL1RAP, WDR81, VWA2, PAX2, RHOF, GMDS, PPP2R1A, DYNC1I1, RAPGEF4, GATA3, PRRX2, ITGA8, BNC2, ACSS1, DCDC1, OSMR, AFAP1, RAB5C, SGCD, TANC2, EVA1C, OLFML2A, RP1L1, GUCY1A2, RAD18, SCUBE2, KLF7, TMEM178B, CA12, SSBP3, PLCH2, ERBB2, SCNN1G, KCNB2, ADAP1, LUZP2, SLIT3, FHIT, BAMBI, PRDM16, MYO10, GNAO1, TMEM40, SLCO4C1, KLK15, RERE, PTGES3, ST18, SCN8A, FARP1, VSIR, ATP10B, SRSF2, SYT16, CLDN16, ARID3A, KIAA0825, PDE8A, SLC38A11, DSCAM, TBC1D17, CRHR1, KHDRBS2, CACNA1I, INPP5J, NXPH1, ATP10A, INPP4B, STAC2, CDH18, NFE2L2, SLC35F3, SLC19A2, RNF213, RIT2, ANXA11, CORO2A, FERMT2, CYS1, KIF6, KL, SH3TC2, PLD5, SPECC1, ZFP36L1, DNAH5, IRAK2, FARS2, CNTN5, DAPK2, IL1RN, TIMP3, GDF15, BMP1, GABRG3, WNT7A, ITGB2, PAK4, FAM131C, ATP6V0D1, PFKL, LDB2, PLCE1, PER1, PCDH15, SLC22A23, SYNPR, WSCD2, RXFP1, MAP4K4, BSG, JAK3, DYRK1A, URB1, TGFBI, DPP6, MAN1C1, NHSL3, SLIT1, SGPP1, ELAVL1, SPOCK1, IL1RAPL1, DEPTOR, HES1, H2BC21, PALM2AKAP2, MNT, LRCH1, CACNA1E, TRPC7, CERS6, SETDB2, ADCY7, KCNMA1, MGAT5, ZFAND3, DENND3, MALL, DUSP6, GRIK2, MARCHF1, CFAP54, GREB1L, CHST11, KCNK3, GAS7, RAMP1, EPHA3, DKK3, ZMIZ1, LDLRAD4, ZFTRAF1, UNC5D, GRID1, SRRM4, AFF1, DGKB, PLCH1, NTN1, B4GALT1, KIAA2012, GPC5, MYH9, FRMD4B, UMODL1, SLC16A7, FLT1, PHF23, ADAM12, PRMT8, HOMER2, SLC6A20, JAKMIP1, CFAP77, COL27A1, MYO16, COL25A1, PIM3, SIPA1L2, DNASE1, SLC28A1, HOXA9, PFKFB3, CUBN, ARK2C, POLR2F, RBMS3, ROBO2, SMOC2, FBXW8, TTC28, SEMA5B, CDH12, CGNL1, NLRC5, MYO5A, KCNJ1, DNER, CPEB4, CADM2, AQP2, CNGB1, FHOD3, ALPK2, TIAM2, MAPKAPK3, KCNT2, OSBPL10, NAV3, SYN2, AGBL1, DLG2, ENOX1, COBLL1, ADGRG1, SYBU, HMCN2, CSMD2, MAD1L1, BEAN1, BCL9, RIPOR1, CRADD, MSR1, ACTN1, MYO1D, ATG5, SNX10, UNC79, TOM1L2, TSEN34, SLCO3A1, RHPN2, COL22A1, CDH13, SLC2A4RG, TLCD1, FAT4, CLVS1, CDH22, ANKFN1, BUB1B-PAK6, MTAP, LAMA3, CACNA1B, SH3TC1, ANOS1, SMYD3, SNX29, RNF220, HMGA2, SSBP4, SPOCK3, PCDH1, SUGCT, SMIM5, DST, CLCNKB, XKR4, RPH3A, HYDIN, SERPINA5, SV2B, CCDC12, SLC5A3, DAZAP1, RHCG, MCTP1, FOSL2, IDUA, ATRNL1, NPFFR2, CHST6, ADGRB3, MUSK, FOXO1, ACTB, IQSEC3, SASH1, CTTNBP2, PTPRD, CEMIP, MRPS6, ADAMTS14, WDR49, SHB, FBN2, MECOM, CUX2, LAMB1, ATP8A2, TBC1D1, ST3GAL4, CHST15, SORCS1, SLC22A2, ARSG, ROR2, ACADVL, COL23A1, ZBTB7B, CASKIN2, DNAH12, BICC1, SGIP1, PDLIM4, NFIA, HUS1, SH3BP2, MAMDC2, MIDN, MAP3K5, MYO3A, PHACTR3, VPS13B, TOB2, MAMLD1, KCNIP4, ANKS1B, ADPRHL1, PCDH11X, NLGN4X, HS6ST3, TNFRSF10C, IDH2, TPO, LRRC4C, C12orf42, JUP, GPM6A, ARL15, RIPOR2, HOXB7, HHAT, FAM135B, TMEM72, TMEM238L, CNKSR2, JAKMIP3, CYFIP2, PMEPA1, ABCA12, PSD3, MGAT3, LHFPL6, SLC25A33, TFEB, KLF13, CLCNKA, NUDC, CBARP, NFIC, ADM, FNBP1, METRNL, ABR, COL24A1, NR2F2, SYT17, AP2A2, CELF5, NEGR1, HMGCR, GLIS1, WDR70, MYH11, GPC3, TGFBR3, BMAL2, PLPP3, CABLES1, TMEM132C, NDRG1, RHOBTB3, ZPLD1, ISG20, TAFA2, CRISPLD2, SRRM3, NHLRC4, DDR1, MKLN1, EML1, SDC3, SLC30A10, RETREG1, ADAMTS18, ADAMTS10, FAM174B, RAB27B, ATP1B3, RXRA, RBFOX1, TMEM212, ADGRF5, NTRK3, BRINP1, WNK2, RGMB, DLGAP1, MMP24OS, LRFN5, BANK1, NAV2, SMIM12, TMC1, TOX2, ZFPM1, ITPKB, AJAP1, EFCAB6, KSR1, GATA2, PRKAG2, HOXA3, NR3C1, MAP1B, TFAP2A, CLIC6, PEMT, TMPRSS4, GABRP, OTOF, FRMD6, ADTRP, ASB2, RASSF5, CWH43, AP1S3, ERC2, AKNA, ALK, CPNE4, KLF9, FRMPD4, GSR, ESR1, EPN3, GABARAPL1, EFHD1, MRC2, LDLRAD3, ANP32A, TRIM2, IGSF1, PDE4B, SERPINA1, KCNMB2, NALCN, CAMK2B, ATP1B1, FAM178B, PIK3R2, WDR91, PDZRN4, TRPM8, NFYA, C4orf50, SIN3A, NCOA6, TOB1, CISH, MYEOV, HSD17B2, EPB41L3, DEFB1, MINDY1, OTUB1, NLRP1, TMOD1, ACTN4, GABBR2, CFAP20DC, MTR, PAX5, CTNND2, NR3C2, GRB7, SLC35B4, CNIH3, VEGFC, SPTBN1, SHISA6, BHLHE40, GPRC5C, PTPRE, CDH5, KCTD16, KCNS3, PLEKHM1, PHC2, RAPGEF5, CDH4, COL15A1, GNGT1, TSPAN9, ST8SIA1, PXDNL, HSP90AB1, CNNM2, ABTB2, SLC25A29, ABCA13, ATP2B2, TPRG1, MCF2L2, ADAMTSL1, RASGEF1A, LYN, VPS53, ZNF846, TBC1D24, FOXP2, NR5A2, MYPN, PAPPA2, HTR2C, KCNH5, CHLSN, ZNF140, STAB2, MBOAT1, C8orf34, LSAMP, TXNIP, KLHL3, SEMA3A, SYNGAP1, CRACD, PECAM1, AHRR, STXBP5L, NFATC2, FER1L6, MCTP2, SLC25A21, LEMD1, KCNQ2, MGAT4C, ITGBL1, OLFM2, CDH8, DISC1, UBASH3B, TOGARAM2, KIAA1614, IL17REL, AR, SELPLG, PRKCQ, CNTNAP4, ASIC2, UNC13C, SFXN5, DACH2, GRM8, MAPK4, SEMA5A, ESRRG, RAI1, ZNF365, NCEH1, LDLR, SMIM35, SMTNL2, SMUG1, PTK2B, EDIL3, MICAL2, RFTN1, TNC, PDK4, REEP1, ATP11A, PPARGC1A, SYNPO, PRKCB, RASSF3, TTC6, FBLN1, FXYD2, ASTN2, FANK1, STARD13, EYS, YY1, MTURN, ZFHX4, CD96, MSI2, EPHA6, PLA2G3, CA10, OGDHL, DOCK3, STAP2, ABLIM2, ERG, MCUB, MSRA, CNTN4, GNAL, CD9, SAMD11, BTG2, CNTD1, MSMO1, NOL4, APBA1, ZDHHC1, FABP3, GLI3, KLF11, SLC43A2, ALDH1A3, ACSL5, PANK1, RYR3, ZC3H12A, MEGF11, CALD1, PID1, METTL23, JAZF1, DHRS12, DENND2B, BIN1, NCALD, ADCY2, KCNH8, ADD2, NYAP2, LYPD6B, JCAD, ARHGEF4, CASP9, PTPRT, PXDN, HOXB9, FAM53B, PCBP3, CNBD1, LRRN2, CFAP299, GALNT13, SMAD7, VMP1, MFSD1, BRD2, CPEB3, EPHB2, MKNK2, PLXNB1, CLSTN2, RYR1, RELN, SLC35F4, RUNX2, ARHGAP15, PADI1, DPYD, BSND, ANO2, GRIK3, PTGER1, PRAG1, PIK3C2B, SPNS3, CCDC60, TMEM132B, TP63, WDPCP, PGAP6, KCNAB1, SALL3, HIVEP3, MLLT1, UNC5A, NXN, ADCY8, CNTN3, CIRBP, DUSP8, BCR, RASGEF1B, ETV6, EGR1, SETBP1, PKNOX2, SHANK3, ARG2, KIAA1671, ITGA11, GADD45B, PTP4A3, LPAR1, NKAIN3, SYNDIG1, EBF1, SORBS1, B3GNT3, IL16, HOXB3, DDX60L, CNTNAP2, ENTPD4, TEF, ANKRD11, NTF3, LRRFIP1, SLC44A5, ROBO1, NBEA, COL5A1, TK2, TP73, CAPN8, CRTAC1, AGPAT3, TSPAN18, RASA3, KCNT1, NR4A3, USP36, ANKRD44, KALRN, LRRC7, TPK1, XDH, DNAH11, DAB1, OCA2, GNG7, KLF15, WDFY2, HPSE2, FBN1, MDGA2, CPA6, WNK1, NRXN2, CACNA1A, CNDP1, IQCJ, VEGFA, KCNQ1, MPPED1, PIEZO2, NUP210L, DPF3, MAP2, SRGAP2, TNR, LBH, L3MBTL4, CATIP, RAD21L1, ADCY5, CADPS, RARRES1, CRACDL, FBXL7, PDLIM1, LOXHD1, EDA, CHST9

Column: 41467_2022_34255_MOESM12_ESM.xlsx-IC-Unnamed_0
Caption: (Fig. 2b–d). The final snATAC-seq library contained a total of 128,008 peak regions among 50,**9**  Supplementary Data 9
Genes (1004): SHANK3, ATP6V1C2, CNTN3, SGK2, C6orf132, SLC22A23, FRMD5, NXPH2, PAG1, MAP2, LDLRAD4, CASZ1, XYLT1, PXN, MCTP2, WDR25, KCNIP4, B4GALNT3, MTSS1, KCNJ6, ZNF385D, FAM81A, AMPD3, TSPAN14, CRTAC1, GAS7, DOCK4, PLEKHG5, MCTP1, SLC24A2, KSR1, ARHGAP44, SPAG16, USH2A, PRDM4, WDFY4, CLDN11, SMG7, SORCS2, SCNN1B, PLCE1, HUNK, NRXN3, ZBTB7C, FAM13C, PCDH15, SYT16, SPOCK3, CXXC5, STXBP6, JARID2, SSBP3, CLPB, VPS53, TMEM132D, CCDC88C, COQ8A, SEC14L1, TSHZ2, FOXP2, ASB5, EPHA3, PANK1, SLC12A8, ITGB8, LNPEP, CHN2, ST6GALNAC3, FGD4, ANXA11, AGBL1, ELOVL7, PRKN, GRIK2, SUCLG1, ACACB, RIN2, PTGER3, SLC39A11, TNS3, FHL2, CUX2, GRM1, MYO9B, PPARG, CHODL, CELF2, RCN1, MOB1B, COL23A1, ZPLD1, CREB5, HDAC5, CLASP1, ANTXR1, SYNDIG1, SEMA5B, MTMR12, ST18, AFF2, STXBP5L, EXD3, SPTB, CACNB2, ADD2, PROM1, FAM24B, PDP2, PTPRD, MACROD2, FRMD4B, SYBU, DCC, PRKCE, TRIB2, KCNB2, GIPC2, ST3GAL6, LRRFIP1, NKAIN4, KIRREL3, NR3C2, CACNA1B, AP2A2, BASP1, PDE7A, TSNARE1, UGT1A10, SDK1, KCNB1, SYNJ2, PDE1C, SH3RF1, PALLD, CHST11, GLI2, PDLIM1, HS3ST4, CLCN5, RMI2, SLC26A4, EFCAB6, LIPC, TGFB2, ABO, ULK1, AKAP6, HOXA3, PICALM, RAD54L2, SFMBT2, HSD11B1, NTM, JADE1, CAB39, CPAMD8, CACNA1I, PDE8B, TANGO6, HABP2, G0S2, APH1B, BACE2, GABRG3, EDIL3, TNIK, HERC1, LAMB4, SLC25A21, HNF1B, TTC28, VMP1, ATP10B, MYLK, TSHR, GALNT13, PCSK6, PTPRJ, KLHL29, IRAK2, SLC38A4, SGCZ, MSR1, GFRA1, MSI2, NAGS, PLEKHG1, NSG2, LYN, LMTK3, UBAC2, SLC28A1, RALYL, DPYSL3, ERICH1, NAV3, IQGAP2, AGBL4, SETBP1, TRPC6, MGAT4C, MCFD2, MAGI1, PLCL1, PCDH11X, FRMD4A, TMPRSS2, PTPRN2, NPNT, ADCY1, AHRR, CELSR3, TMC6, GRIN2D, SDC3, PHLDB2, OXCT1, NRXN2, ASTN2, TENM1, SOX13, SLC44A5, IRS1, CRHR1, ADAMTSL1, MAPKAP1, GOLPH3, PKD1L1, FUT8, CDH12, GPR158, OPCML, CALCR, KCNH1, MORC1, DMRT1, MPC2, PDK4, CADPS, DPP6, SH3RF3, TPK1, CRYL1, RICTOR, TMEM132B, HBG2, CLSTN2, BMPR1B, UGT8, SGPP2, NTRK3, CACNG2, GPAT3, BAIAP2, NTRK2, ELAVL2, INPP5J, CSMD2, SLCO3A1, ST3GAL1, FBLN1, HIPK2, MLPH, IQCK, XKR4, SRGAP2, PFKFB2, MTURN, KCNK9, SNX18, SLC6A6, NUDC, MVB12B, DOCK2, CHST8, SDK2, GRB14, TOX2, PBX1, TBC1D9, KLF15, TBC1D14, ANK1, DNAH14, MTUS2, TRERF1, DOCK8, SLC44A3, CACNA1A, NCAM2, SLC28A3, TPD52L1, STOX1, GNG12, FSIP1, SYNE1, TP63, ALDH1L1, WDFY2, ZNF608, SH3BP2, LAMB1, GRM8, DOCK3, WNT7B, GPC5, NRCAM, IGFBP7, IRAK3, MEIS2, ACOXL, UBE2E1, MYO10, FNIP2, FGFR2, RNF150, AGPAT3, LINGO2, SLC27A6, GRB10, ANO4, MAN2A1, ARHGAP18, COL13A1, SPIRE1, COL4A4, PHACTR1, CDH22, SPTLC2, PRRX2, HSPA1L, GRIK4, ATP6V0D1, SLIT3, PAPPA, FBXO30, ITPR3, APBB2, MEGF11, DLG5, SMYD3, GLIS2, ROBO2, TRABD2B, GRAMD1B, SIM1, REV1, ZMIZ1, PID1, EYA2, EHF, PFKFB3, CDH13, ISG20, PTPRO, VWA2, PPFIA2, IL1RAPL1, MAN1A1, ITPK1, KLHL3, NINL, PIP4K2A, RAPGEF1, EPHB2, KAT6B, PDE4D, CATSPERB, DISC1, SETMAR, SPATA16, MARCHF1, EPHB1, GABRB3, STX18, PPP3CA, BRINP1, SPSB4, ST8SIA1, SLC8A3, PTPRS, ZNF710, CA12, PCDH7, LRRC4C, GRK5, SORCS3, SNAP25, SLC16A10, RERE, FBXO34, LNX1, MAGI3, ADGRF5, AKNA, ADRB2, MIPOL1, PGS1, ZNF365, SPOCK1, CGNL1, RBPMS, NRG1, ANP32A, CSTPP1, PREX2, RANBP3L, ROBO1, TUB, CACNA1E, DNAH2, COL5A1, CCDC50, MAPRE3, SLC16A12, FSTL5, CNTN6, ANKFN1, SMPDL3A, RHOBTB3, FAM3C, ADAMTS3, TRPC5, ATRNL1, BTBD16, NPAS3, NEDD9, IGSF21, PRKD1, COL16A1, BMP7, ZNRF3, FAM174B, DTNBP1, EXOC6B, EFHD1, WBP1L, HS3ST2, AQP6, RRAGD, CADM2, TTC6, PKNOX2, NR0B2, PPM1L, ALK, CORO2B, SGMS2, LSAMP, GOLIM4, NCOA2, DCDC2C, RYR1, ZFHX4, TMEM163, GMDS, SLC30A10, PRKCB, TSHZ1, SULT2B1, GLRX, SOX5, KCNT2, STAB2, AIF1L, RAB11FIP4, ENOX1, ARL15, EGF, HECW1, CACNA2D2, PDGFD, NFAM1, MID1, GRID1, PDE8A, PXDN, GNAQ, SUGCT, PAPSS1, KIAA2012, SMURF1, FOXO3, RBFOX1, FMN2, TCF4, HMCN1, DLGAP1, ADCY2, TBL1X, HECW2, DRC11, SMUG1, PKIA, GPR146, CFAP20DC, TPO, SORD, PLXND1, PCK1, SHROOM3, CTDSPL, SERGEF, GPRIN3, HMCN2, MALL, KCNIP1, TENM2, CPEB3, UNC5B, ADGRL2, EDAR, ZBTB20, CNIH3, NCAM1, TMEM132C, SLC7A6, ALOX5, EPB41L1, TRMT9B, GRM3, C12orf42, SYNE3, CNNM2, FXYD6-FXYD2, DEFB1, CLIP4, GABBR2, ZNF462, NTNG1, DYNC1I1, RNF216, ADCY8, SLC7A1, DNAH9, NCALD, TBC1D4, STK32B, LRIG3, LINGO1, DIP2C, TMEM101, PECAM1, LHFPL3, RASSF5, NUDT4, LIMS1, EMCN, NALF1, DENND3, OSBPL5, SCN5A, SYT10, NCOR2, ZFAND3, TSPAN8, MEGF6, CLIC6, CHRM3, ASIC2, VDR, WDR72, MYH14, TAFA1, RYR2, HS6ST2, OXR1, CTNNA3, CYFIP2, ZBTB16, MDGA2, CAMK4, ERC2, CPEB4, ADAM12, PCSK5, INPP5D, DYSF, CSMD1, ARAP1, CDH18, CCDC57, BATF, EGLN1, MYT1, RUBCNL, MBNL1, ATP6V1B1, PLPP3, KCNQ2, CCBE1, ADAMTS16, RAPGEF5, COL21A1, RREB1, JDP2, DSCAM, CELF4, ADAMTS12, NCKAP5, FAM13A, MAML2, SLC43A1, EYS, APP, ROR2, PLXNA4, CLVS1, COBLL1, DTNA, ULK4, SSPN, LEMD1, AMFR, GRM7, CSRNP3, RNF152, LAMA3, CFTR, CHST3, PPP2R2C, CACNA1C, TNS2, FHAD1, ESRRG, MGMT, RASSF8, UMAD1, TMOD1, GRIK3, FGF9, TNNI3K, KIF1A, TENM4, RPS6KA2, FAT3, UBE2H, FYB2, LTBP1, IMPA2, GPR39, REEP3, GPHN, WWP2, SDC2, NDRG1, BAALC, UTRN, OGDHL, SELENOP, ETS1, ZDHHC14, KIF26B, MINDY1, SYNPR, LUZP2, FNBP1L, FBN2, KCNH7, CAPZB, HSPA1A, SMOX, OCA2, PEBP4, RIMS1, LRP1B, SULT1C2, ARHGAP24, DEPTOR, APBA2, TMEM72, ARHGAP15, KAZN, PTPRE, PPARGC1A, NGFR, MGAM, NFYC, ROR1, RBM47, SNX29, ANO1, LRRTM4, NRIP1, TMEM263, SPRED3, SLC22A10, CDH3, PRR5L, ETV6, KCNT1, NPR3, SLC4A10, TAFA2, CRACDL, MARCHF10, CD44, ARHGAP22, SHC3, CALN1, HPSE2, SHISA6, CA8, RPH3A, CTBP2, FAM53B, ITGB5, CCDC192, MICAL3, CPNE4, RASGEF1A, JCAD, PLEKHH1, DACH1, PHLPP1, SLIT1, ITGA6, RIT2, PPP4R4, TAFA5, SCAMP1, TMEM108, ADGRG6, ASAP1, THSD7A, NUDCD3, FBXO21, HSD17B12, KLF13, IL17REL, EML1, AUTS2, KLF7, LTBP2, BCAR3, PPP2R2B, PXDNL, SLC67A1, XIRP2, MAML3, CCSER1, VEGFA, UGT1A8, NEGR1, ARID1B, SPRED2, CYTIP, MYO18B, LRRC7, GPT2, KIF3B, DCDC1, ABCA13, IL1RAPL2, ATP10A, YPEL2, MYEOV, SLC38A11, DNAH17, CNKSR3, AK8, PCSK2, RANBP17, HYDIN, NXN, GULP1, ELMO1, PPP2R5A, RIN3, HK2, FOXP1, MED13L, LGR4, TMCC3, PHACTR3, UBR3, FNDC11, CTNNA2, JAKMIP1, HRH1, CYB5A, IKZF3, OBSCN, RBMS3, TACC2, SLC35D4, SMIM35, SMAD1, MYT1L, NRG3, TNS1, PPP2R1B, HHAT, MTHFD1L, FER1L6, LRCH1, BCL2L1, RELN, CD9, ANKS1B, PPCDC, RGS6, CFAP54, NOS1AP, ANXA2, TRIM2, NFE2L1, ELAVL1, PTH2R, CDH4, CARD11, TLN2, PDE4B, RBFOX3, MGAT5B, ASAP2, AHCYL2, DNAH11, KSR2, BCL11B, NKAIN2, ATP1A1, VAV2, TTLL8, ALDH3B2, NPAS2, PPTC7, DOK6, TBC1D1, VPS13B, GNG7, SLC6A20, ADIPOR2, BHLHE40, WNK1, JAK1, ANKRD30A, SLC4A9, SLIT2, ATP6V1H, FNBP1, KHDRBS2, WDR45B, TRPM3, MOB3B, MECOM, LDLRAD3, CACNA2D3, GPD1L, CCNJL, NKAIN3, ADGRD1, BCL9, NRP1, COL26A1, ADGRV1, TNR, MGST1, EMP2, PCBP3, FXYD2, ESR1, NXPH1, SLC44A1, CDC14A, SGCD, KCNS3, RAPGEF2, AFF3, RFX4, FOXN3, CLN8, GRM4, SPRY2, PRLR, EPS8, CCDC12, NRG2, GIPR, TTN, MITF, SLC24A4, LMO7, DLGAP2, PTPRG, LIPA, CHST15, NAALADL2, DPP10, MYO16, NRXN1, ADGRL3, TCERG1L, DPYD, SALL1, PITPNC1, ADGRB2, ALDH3B1, ARHGAP23, ITPR1, FBXL17, SESN1, CDH23, TFCP2L1, SAMD4A, NNT, ZNF536, GRIA1, KCNH8, MAL, PPP1R14C, DNER, PAPSS2, GOLM1, TIMP3, IDH1, TRPM2, TCF20, PPFIBP2, SPAG17, YWHAE, RAPGEF4, TIPE3, ADAMTS2, GSG1L, FARP1, SNED1, OGG1, CD96, ADAMTS18, HDAC9, ARID1A, BBX, MRPS22, TFEB, ECE1, PDE11A, TPD52, RASA3, ABCA4, AFAP1, CEP112, SPIDR, ITGA8, SEMA3C, HOXB3, DAP, SV2B, C1GALT1, CACNA1D, STUM, DNAH12, FOXO1, TMEM266, PRTFDC1, GRIN2B, KCND2, CNTNAP4, PTK6, ADGRB3, RIMS2, PTPRT, ABTB3, MBNL2, PTPRR, ZMAT4, BLMH, LDB2, TANC2, AFAP1L2, SRRM3, DMGDH, RUNX1, KIRREL1, SNTG2, RASGRF1, ARHGAP26, KIAA1217, BANK1, DAB1, MAPRE2, CNTN5, TNIP1, ERG, MPPED1, ANO2, SORCS1, KCTD16, CNTNAP2, PLCG2, MAP4K3, PLPP1, CUL5, TMC8, PLAGL2, DOCK10, TTC39C, PPM1H, TIAM2, DNAH8, ADARB2, CTNND2, GRIA4, MATN2
